Gene lists read by software from the paper's tables and supplementary files (Rummagene). Names were converted to human gene symbols, whatever the organism studied; row order is not kept.

Genes (254): AARS1, AATF, ABCF1, ACO1, ADAR, AGGF1, AGO1, AGO2, AGO3, AKAP1, AKAP8, AKAP8L, APOBEC3C, AQR, ASCC1, ATP5F1C, AUH, BCCIP, BCLAF1, BOP1, BUD13, CALR, CCAR1, CCAR2, CCDC124, CEBPZ, CELF1, CIRBP, CKAP4, CNOT7, CNOT8, CPEB4, CPSF6, CPSF7, CSTF2, CSTF2T, DAZAP1, DDX1, DDX19B, DDX21, DDX24, DDX27, DDX28, DDX3X, DDX47, DDX5, DDX51, DDX52, DDX55, DDX59, DDX6, DHX30, DKC1, DNAJC2, DNAJC21, DROSHA, EEF2, EFTUD2, EIF2S1, EIF2S2, EIF3A, EIF3D, EIF3G, EIF4A3, EIF4B, EIF4G1, EIF4G2, ESF1, ETF1, EWSR1, EXOSC9, FAM120A, FASTKD1, FASTKD2, FASTKD4, FIP1L1, FKBP4, FMR1, FTO, FUBP3, FUS, FXR1, FXR2, G3BP1, G3BP2, GEMIN5, GLRX3, GPKOW, GRSF1, GRWD1, GTF2F1, HDGF, HLTF, HNRNPA0, HNRNPA1, HNRNPA2B1, HNRNPAB, HNRNPC, HNRNPD, HNRNPF, HNRNPK, HNRNPL, HNRNPLL, HNRNPM, HNRNPU, HNRNPUL1, HSPD1, IGF2BP1, IGF2BP2, IGF2BP3, ILF2, ILF3, KHDRBS1, KHSRP, KIF1C, KRR1, LARP4, LARP7, LIN28B, LSM11, MAGOH, MAK16, MARK2, MATR3, MBNL1, METAP2, MSI2, MTPAP, NAA15, NCBP2, NELFE, NFX1, NIP7, NKRF, NOL12, NONO, NPM1, NSUN2, NUFIP2, NUP35, NUSAP1, PA2G4, PABPC1, PABPC4, PABPN1, PAPOLA, PARN, PCBP1, PCBP2, PES1, PHF6, PKM, PNPT1, POLR2G, PPIG, PPIL4, PPP1R8, PRPF6, PRPF8, PSIP1, PTBP1, PUF60, PUM1, PUM2, PUS1, QKI, RACK1, RAVER1, RBFOX2, RBM15, RBM17, RBM22, RBM25, RBM27, RBM3, RBM34, RBM39, RBM47, RCC2, RECQL, RO60, RPL23A, RPLP0, RPS10, RPS19, RPS2, RPS3, RPS3A, RPS5, RRP9, RTF1, SAFB2, SART3, SBDS, SERBP1, SF1, SF3A3, SF3B1, SF3B4, SFPQ, SLBP, SLTM, SMN1, SMNDC1, SND1, SNRNP200, SNRNP70, SRFBP1, SRP68, SRPK2, SRSF1, SRSF3, SRSF4, SRSF5, SRSF7, SRSF9, SSB, SSRP1, STAU1, STIP1, SUB1, SUCLG1, SUGP2, SUPT6H, SUPV3L1, TAF15, TARDBP, TFIP11, TIA1, TIAL1, TRA2A, TRIM56, TRIP6, TUFM, U2AF1, U2AF2, UBE2L3, UCHL5, UPF1, UPF2, UTP18, UTP3, WDR3, WDR43, WRN, XPO5, XRCC5, XRCC6, XRN2, YBX3, YTHDC2, ZC3H8, ZNF622, ZRANB2
Column: 41467_2024_48046_MOESM4_ESM.xlsx-Supplementary_Table_S2-Target

Genes (5): ANXA7, NF2, PBX1, PTBP2, RTN4
Column: 41467_2024_48046_MOESM9_ESM.xlsx-Supplementary_Table_S7-gene_id; 41467_2024_48046_MOESM9_ESM.xlsx-Supplementary_Table_S7-gene_name

Paper: PMC11096328
